Paper: PMC9283743
Gene lists read by software from the paper's tables and supplementary files (Rummagene). Names were converted to human gene symbols, whatever the organism studied; row order is not kept.

Column: CTS-15-1664-s001.docx-0-Genes_that_suppress_cisplatin-induced_kidney_injury_suppression
Caption: condition. Cascade Eye identified 20 genes that were responsive to cisplatin‐induced renal injury (Table **S1**)  Table S1  Click here for additional data file
Genes (20): ZNF488, HLA-DRB4, S100B, CD24, TGFB1, GSTM2, MMP9, KRT15, HMGB1, EGLN3, PIK3CA, STAT3, HSP90AA1, CD44, CALM1, KRAS, CPA4, LRG1, S100A7, HSPA8
